Paper: PMC11171142
Source: Rummagene, which extracts columns of genes from supplementary tables. Genes are given as human symbols even where the study used another organism, and not in the table's order.

Column: cancers-16-02009.nxml-Table_3-Unnamed_0; cancers-16-02009.nxml-Table_4-Unnamed_0
Genes (11): AKT1, ARID1A, BRAF, BRCA1, BRCA2, KRAS, NRAS, PALB2, PIK3CA, PTEN, TP53
